Paper: PMC8569142
Gene lists read by software from the paper's tables and supplementary files (Rummagene). Names were converted to human gene symbols, whatever the organism studied; row order is not kept.

Column: fbioe-09-748746.nxml--Sample_number
Caption: samples (pharyngeal/nasal swabs), which were collected from 33 COVID-19 patients (Sanya People’s Hospital, Hainan) (**Table 1**)  Detection results of COVID-19 rRT-LAMP for pharyngeal swab samplesORF1abS1S2S3S4S5S6S7S8S9S10S11S12S13S14S15S16S17S18S19S20S21S22S23S24S25S26S27S28S29S30S31S32S33
Genes (19): RPS19 RPS24 RPS17 RPS5 RPS18 RPS27 FAU RPS16 RPS21 RPS23 RPS28 HTR1E RPS20 RPS13 RPS26 RPS29 RPS25 PSMD1 RPS15
